Gene lists read by software from the paper's tables and supplementary files (Rummagene). Names were converted to human gene symbols, whatever the organism studied; row order is not kept.

Genes (24): RPS27, RPL13, RPS5, RPL6, DDX5, RPS9, RPL18, NPM1, NOP53, RPL9, RACK1, RPS19, RPS3, RPS25, UBTF, RRP1B, RPL4, UBA52, RPL7, RPSA, RPS2, MRM3, RPS6, RPS20
Column: 203_2020_Article_2094.nxml--RPs_RBFs
Caption: be considered as targets in the development of antiviral agents, as depicted in Table **1**  Ribosomal proteins and ribosome biogenesis factors utilized for viral infectionRPSARPS5RPS6KSHVRPS9RPS3RPS2RPS19RPS20RPS25RPS27RPS27aRACK1RPL4EBVRPL6RPL7WSSVRPL9RPL18RPL40RPLP1/P2RPL10aRPL13NOP53RRP1BNucleolinMRM3UBFNPMDDX5

Paper: PMC7594972
